Source: Rummagene, which extracts columns of genes from supplementary tables. Genes are given as human symbols even where the study used another organism, and not in the table's order.

Genes (21): RBBP8 RUFY4 RAB35 TMEM218 IFTAP SLAMF6 CDCA3 HNRNPK XAF1 CA2 GJB6 RXYLT1 ERCC5 RAPGEF1 SPNS3 RLF SNTB2 AIM2 ATG4C FUT7 GDAP2
Column: fgene-10-00313.nxml--Gene_name
Caption: cutoff of p < 0.1, 2 out of the 21 mRNA ss-eQTL were replicated (**Table 2**)  Significant sex interacting eQTLs of mRNA expression (mRNA ss-eQTLs)GDAP2AIM2SLAMF6RLFATG4CTMEM218C11orf74RAB35TMEM5CDCA3ERCC5GJB6SNTB2SPNS3XAF1RBBP8RUFY4CA2RAPGEF1FUT7HNRNPK

Paper: PMC6465513
